Paper: PMC5712229
Gene lists read by software from the paper's tables and supplementary files (Rummagene). Names were converted to human gene symbols, whatever the organism studied; row order is not kept.

Column: v1.xml-Table_1-Stromal_Cluster
Genes (81): ABCF1 ADK AHNAK2 ALDH4A1 ANP32A ARFGEF1 ARL2 ATP1B3 CD63 CFL1 CFL2 CS CYB5B DEGS1 DHCR7 DPYSL3 DSG2 ECI1 ENO3 ERMP1 FLNA FTH1 GBE1 GGCT GSDMD GSR HDLBP HINT1 HMGN1 HOOK3 HSPA1B HYOU1 IARS2 IGSF8 ITGA2 IVD JPT1 LACTB2 LGALS3BP LRPAP1 LRRC59 MDC1 MRI1 MSRA NAXE NHERF2 NRDC NXF1 PEA15 PEBP1 PEX19 PFKP PFN1 PIP4K2C PLOD3 PNPO PRDX3 PSIP1 PSMB8 PSMD5 PXDN RAD50 RCN1 REEP5 RMDN1 RNH1 SEPTIN11 SERPINH1 SF3B2 SLC25A3 SORD ST13 ST6GALNAC4 STARD10 TPD52 TPD52L2 TRIM28 TRIP10 TSTD1 USP9X ZNF326
